Paper: PMC8886827
Source: Rummagene, which extracts columns of genes from supplementary tables. Genes are given as human symbols even where the study used another organism, and not in the table's order.

Column: 12876_2022_2175_MOESM1_ESM.docx-3-Symbol
Caption: in their 5’UTRs and gene bodies in Illumina Human Methylation 450 k array, where **1**  Additional file 1. Supplementary Figures and Tables
Genes (110): NID1, BRAF, DIDO1, ADORA2A, ZNF74, CNGB1, HAPLN1, NRXN1, CHAF1A, PIKFYVE, PLXNA4, HSPG2, DNAH17, DNAH12, AP3B1, WDR33, PPARGC1A, HERC2, A2ML1, ADCY9, PCDHGB2, USH2A, INTS8, LRRC7, PREX2, CTCF, SYNGAP1, TBC1D10B, POMT1, MAP2, TUBGCP5, PCDHA12, ASTL, OTOGL, KCNC1, MAP1B, MUC16, PLA2G4F, PHF3, PCDH10, PRSS35, OR13C8, PRUNE2, HS3ST3B1, CYP4B1, PCSK5, MTUS2, UBE2K, SPTB, ELN, SCN9A, NMUR2, BICD1, SCN2A, ARSB, ABCG5, TRPV4, EPS8, MGAT4C, PIK3CA, AGBL1, CBLB, CACNA1B, URGCP, GNAZ, OR11L1, NIPBL, SOX9, CFAP251, DYNC1H1, LARGE1, TNR, AHNAK2, BRCA1, FRYL, DCX, KIAA1958, CDK5RAP1, MEGF8, N4BP2, TIAM1, BLTP1, KDM3B, MYO3A, IGF2R, ATP9B, CREBBP, RAI1, ATP10A, DYNC2H1, GALNT5, ASXL2, GLDC, REST, GPR151, SAP30BP, FPGS, LAG3, KCNA10, NTSR2, SMARCD3, WFIKKN2, COL3A1, UBQLN4, NXF3, ARID2, FMN2, FOLH1, ATM, TBX6
